Paper: PMC4867072
Source: Rummagene, which extracts columns of genes from supplementary tables. Genes are given as human symbols even where the study used another organism, and not in the table's order.

Column: MI2016-4851935.nxml--Variable
Caption: differ significantly between the EET and SED group at baseline (pre) are displayed in **Table 4**  Plasma variables of Tables 3(c) and 3(d) with significant differences between EET and SED individuals at baseline (pre). Displayed are the relative treatment effects (RTEs) and their corresponding 95% confidence intervals (CI). $ p < 0.05 and $$ p < 0.01 indicate significant differences between groups. EET: endurance-exercise-trained; SED: untrained/sedentaryAATSEDB2MCK-MBGHIL-3IL-7MCP-1TNFR2VCAM-1SED$
Genes (6): SERPINA1, IL7, B2M, IL3, CCL2, TNFRSF1B
